Gene lists read by software from the paper's tables and supplementary files (Rummagene). Names were converted to human gene symbols, whatever the organism studied; row order is not kept.

Genes (6): MT-CO2 EGFR ERCC1 ECD TP53 PTEN
Column: ADVS-11-2309983.nxml-Table_2-Protein

Paper: PMC11515915
